Paper: PMC12892871
Gene lists read by software from the paper's tables and supplementary files (Rummagene). Names were converted to human gene symbols, whatever the organism studied; row order is not kept.

Column: RA-016-D5RA09266C-s001.pdf-5-Unnamed_0; RA-016-D5RA09266C-s001.pdf-189-Unnamed_0; RA-016-D5RA09266C-s001.pdf-203-Unnamed_0
Genes (10): FAU RPS20 RPS21 RPS23 RPS24 RPS25 RPS26 RPS27 RPS28 RPS29

Column: RA-016-D5RA09266C-s001.pdf-7-Unnamed_0; RA-016-D5RA09266C-s001.pdf-9-Unnamed_0; RA-016-D5RA09266C-s001.pdf-175-Unnamed_0; RA-016-D5RA09266C-s001.pdf-191-Unnamed_0; RA-016-D5RA09266C-s001.pdf-201-Unnamed_0
Genes (11): FAU RPS19 RPS20 RPS21 RPS23 RPS24 RPS25 RPS26 RPS27 RPS28 RPS29

Column: RA-016-D5RA09266C-s001.pdf-11-Unnamed_0; RA-016-D5RA09266C-s001.pdf-177-Unnamed_0; RA-016-D5RA09266C-s001.pdf-199-Unnamed_0
Genes (13): FAU RPS17 RPS18 RPS19 RPS20 RPS21 RPS23 RPS24 RPS25 RPS26 RPS27 RPS28 RPS29

Column: RA-016-D5RA09266C-s001.pdf-13-S20; RA-016-D5RA09266C-s001.pdf-15-S20; RA-016-D5RA09266C-s001.pdf-21-Unnamed_0; RA-016-D5RA09266C-s001.pdf-173-Unnamed_0
Genes (9): FAU RPS21 RPS23 RPS24 RPS25 RPS26 RPS27 RPS28 RPS29

Column: RA-016-D5RA09266C-s001.pdf-17-Unnamed_0; RA-016-D5RA09266C-s001.pdf-19-S17
Genes (11): RPS18 RPS19 RPS20 RPS21 RPS23 RPS24 RPS25 RPS26 RPS27 RPS28 RPS29

Column: RA-016-D5RA09266C-s001.pdf-165-Unnamed_0; RA-016-D5RA09266C-s001.pdf-167-Unnamed_0; RA-016-D5RA09266C-s001.pdf-179-Unnamed_0; RA-016-D5RA09266C-s001.pdf-193-S18
Genes (10): RPS19 RPS20 RPS21 RPS23 RPS24 RPS25 RPS26 RPS27 RPS28 RPS29

Column: RA-016-D5RA09266C-s001.pdf-169-Unnamed_0; RA-016-D5RA09266C-s001.pdf-171-Unnamed_0; RA-016-D5RA09266C-s001.pdf-187-Unnamed_0; RA-016-D5RA09266C-s001.pdf-195-Unnamed_0
Genes (12): FAU RPS18 RPS19 RPS20 RPS21 RPS23 RPS24 RPS25 RPS26 RPS27 RPS28 RPS29

Column: RA-016-D5RA09266C-s001.pdf-181-Unnamed_0
Genes (13): RPS16 RPS17 RPS18 RPS19 RPS20 RPS21 RPS23 RPS24 RPS25 RPS26 RPS27 RPS28 RPS29

Column: RA-016-D5RA09266C-s001.pdf-183-Unnamed_0
Genes (8): FAU RPS23 RPS24 RPS25 RPS26 RPS27 RPS28 RPS29

Column: RA-016-D5RA09266C-s001.pdf-185-S19
Genes (9): RPS20 RPS21 RPS23 RPS24 RPS25 RPS26 RPS27 RPS28 RPS29

Column: RA-016-D5RA09266C-s001.pdf-197-S17
Genes (10): RPS18 RPS19 RPS20 RPS21 RPS23 RPS24 RPS25 RPS26 RPS27 RPS28
